Paper: PMC11214770
Gene lists read by software from the paper's tables and supplementary files (Rummagene). Names were converted to human gene symbols, whatever the organism studied; row order is not kept.

Column: v319.xml-Table_1-Gene
Genes (19): CTNNA3, GRID2, PTPRG, CNTNAP2, NBEA, IMMP2L, FHIT, CAMTA1, DMD, DAB1, IL1RAPL1, LARGE1, DCC, DLG2, LRP1B, CNTN5, LSAMP, WWOX, NEGR1
